Paper: PMC12560563
Source: Rummagene, which extracts columns of genes from supplementary tables. Genes are given as human symbols even where the study used another organism, and not in the table's order.

Column: 12885_2025_Article_15030.nxml-Table_4-Gene
Genes (27): ADAMTS16 AHRR BTBD17 BTBD3 CDH2 COX18 DBNL DNAH6 DNAL1 FDFT1 FOXQ1 GNA12 H1-0 HTATIP2 IRS2 KLHL35 PHOX2A PSD2 RPL17 SNTG2 SPRING1 TBX20 TMTC1 UNC13B UNCX ZNF329 ZNF784
